Paper: PMC2080626
Source: Rummagene, which extracts columns of genes from supplementary tables. Genes are given as human symbols even where the study used another organism, and not in the table's order.

Column: pone.0001226.s005.xls-Sheet1-Unnamed_2
Caption: cell lines that distinguished the two types of mutations. These genes are listed in **File S5**  Comparison of gene expression in EGFR L858R versus del746-750 NSCLC Cells. Genes listed were increased or decreased in EGFR L858R NSCLC cell lines (n = 2) relative to that of EGFR del746-750 cell lines (n = 3).(0.08 MB XLS)  Click here for additional data file
Genes (219): STYK1, RAB9A, ATP5PO, SLC25A12, RBM6, STXBP2, TST, KCTD14, ZNRD2, RHOD, HELZ, EFHD2, PRMT6, VEGFC, DTD2, CAPN1, ALG5, CSTA, DLX1, IFIH1, HS3ST3B1, SYNE1, CRY1, SAMD9L, TRIO, SUGT1, MAN2A1, HMOX1, CXCL3, DRAP1, ZPR1, SYVN1, GBP2, ID4, IL10RB, NOP16, RAB3D, PDCD2, PLCB1, MAGOH, CEP295, GAL, LIFR, QSOX2, BEX2, BIRC3, FSTL1, PPP2R5E, DSE, NOL3, COPG2, ITGB1, ABHD2, CDC14A, HOXB9, UTP14A, GPR137B, SP100, MAMLD1, GBP1, FJX1, TMEM181, UGT8, CXorf38, PLGRKT, HNRNPA1, SLU7, CASP2, CLDN23, NT5E, BCL10, MTHFD1L, GCNT3, SLITRK6, FOXC1, ETV6, SQOR, RIPOR2, PRRC2C, MRPS31, PDIA3, ARHGAP18, PLCB4, IQCE, SAMD9, TPM3, STC2, CDCP1, CDC14B, MGLL, AGO2, PMM2, ZMYM6, PPP1R14A, GBP3, C1orf52, IFIT3, COA8, CAAP1, RSAD2, ADRB2, GNAI1, NFYA, MRPL37, PSMB10, KCNS3, RGS20, WDR11, CSGALNACT1, PSMA5, ZNF350, SSBP3, PKIA, PPA2, NSD1, TTC39C, SRGAP2, EPHX4, TPRA1, IGDCC4, ZNF614, GSDMD, USP13, PPM1B, IRF1, LPP, NTN4, ROR1, RRAD, VNN1, DDA1, DDX56, HIPK1, GRINA, RHBDF2, UBE2L6, POLR1D, IGFBP1, PEG10, PGBD5, NRP2, HSF1, ITGA6, EHMT1, HDAC9, ABTB3, GLA, PSMC4, MGAT4B, COXFA4L3, CRYZ, ING3, GADD45A, GAK, VANGL1, CARD11, CCSER2, JAK1, OXCT1, MLEC, ADNP, LRCH1, ZBTB1, INPP1, PSMD8, PRKAR2B, PUM3, KCNK1, PLAA, GAD1, CALM2, BCAR3, PPP1R16A, EBPL, FAF2, SOD2, WNT9A, COL4A2, PSMB9, KCNJ5, TAP2, EPHB4, ETNK1, RALGPS2, RND1, NUDT15, SYTL5, PDZK1IP1, UROD, BMP5, TSPYL5, DNTTIP2, CXCL2, IL7, PARP4, HNRNPD, SLC22A3, ATAD2, RLIM, POMP, PCGF5, APOL6, GNL2, MICB, PRKDC, KIF21A, NMI, VPS36, FGD6, HMCN1, ASAP1, POLR3E, PLAAT4, PBDC1, SUSD1, EPPK1, NGEF, PCLO, ASPH

Column: pone.0001226.s001.xls-higher_in_EGFR_mut_cell_lines-Unnamed_4
Caption: the EGFR-mutant cell lines from the –wild-type cell lines. These genes are listed in **File S1**  Comparison of Gene Expression in EGFR-mutant and -wild-type NSCLC Cells. Genes listed were increased or decreased in EGFR-mutant NSCLC cell lines (n = 4) relative to that of EGFR wild-type cell lines (n = 3).(0.06 MB XLS)  Click here for additional data file
Genes (143): GALNT5, MYO10, S100A14, RBKS, HAS3, CRISPLD2, C1GALT1, MET, SOX4, GCNT3, MITF, TAOK3, KCNS3, CEACAM6, SQOR, MGLL, CX3CL1, PTPRE, CTBS, STMN3, AREG, SERPINB1, DTX3L, TENT5C, DKK1, RSAD2, GNA12, CD109, S100A16, ERAP2, KLHL5, DHRS2, JCAD, CPD, CD59, ITGA2, ADGRF5, MALL, OCIAD2, SRD5A1, SAMD9, GSDMD, MED10, CD274, SLC12A7, LHFPL2, F3, PTGS2, TM4SF18, NAT1, CLDN12, SCNN1A, ALDH2, PLAAT4, LRRN1, TRIB2, MYLK, RASEF, TMEM167B, SFTA2, THBD, DUSP6, IRS1, GRB10, AGPAT4, TTYH3, IL7R, ITGAV, CORO2A, ARHGDIB, GALM, GPRASP2, EREG, ANKRD1, CD44, TNFRSF21, EHF, PTPN22, SPOCD1, THEM6, SGPP2, ALDH1A3, BTN3A3, CRABP2, PCDH7, GPNMB, PTGER4, DUSP10, EVI2A, PTPRR, APOL6, IRF9, IL4R, TGFA, ANKRD29, ARSJ, SLC22A3, GRINA, KLHL24, CCBE1, RSBN1, VSTM2L, CLIC2, NGEF, NAMPT, PLS1, SH3RF3, ARNT2, CAB39, THBS1, LY96, C1orf116, ULBP2, HLA-DMB, IFIT2, NEXN, PMEPA1, CTSO, IFI30, ATG4A, INSIG2, SACK1A, CDC42EP3, KCTD14, ACVR1, IFIT3, ST6GAL1, FAM107B, IFIH1, ST8SIA4, LAMP2, RPS6KA2, FBXO32, MMP7, IL13RA1, PLPP3, ARRB1, ARHGAP18, SHISAL1, BCL10, STK39, NKD2, IFNGR1

Column: pone.0001226.s001.xls-lower_in_EGFR_mutant_cell_lines-Unnamed_4
Genes (23): LHX2, PGD, POGLUT2, KIF21A, MTAP, EIF4B, NPM3, ADM, FECH, PDIA2, PRDM13, JAM3, PDE3B, DLX2, CAST, RBIS, ANAPC7, NRN1, CAPN10, KPNB1, PLAAT1, COL5A2, SALL3

Column: pone.0001226.s008.xls-Sheet1-Unnamed_1
Caption: were regulated by TKI exclusively in the TKI-sensitive cell lines (HCC827, H3255, and H4006) (**File S8**)  Comparison of gefitinib-induced gene expression changes in TKI-sensitive and -resistant EGFR-mutant NSCLC cell lines. The fold difference was calculated by log2[Gefitinib-induced change in expression in sensitive cells (HCC827, H3255, H4006)/resistant cells (H1975)].(0.03 MB XLS)  Click here for additional data file
Genes (41): OR2K2, H2AC6, DNAJB4, ELOA2, ANKRA2, LRRC56, ID2, KLHL24, TDRD9, KRT5, KRTDAP, RUMY1, NXNL2, PLAG1, TTYH2, CDKN1B, EVI2A, PCMTD2, IL17B, DNASE1L2, CCL20, LIF, CENPC, CCNG2, KRTAP4-9, NDC80, LIPI, SERPINB4, POU1F1, EFNA1, SLITRK6, GLYATL1, TNFAIP3, DUSP6, RASSF3, DUSP4, PENK, GTSF1L, TMEM270, CYP26A1, FOXD1
